Paper: PMC9432128
Gene lists read by software from the paper's tables and supplementary files (Rummagene). Names were converted to human gene symbols, whatever the organism studied; row order is not kept.

Column: main.nxml--Gene
Caption: complex forms of diseases, apart from single-gene disorders as exemplified below and listed in **Table 2**  Genes associated with non-syndromic congenital heart diseasesNKX2-5NKX2-6TBX20GATA4GATA5GATA6ZIC3PITX2MYH6JAG1NOTCH2
Genes (11): GATA4, GATA5, GATA6, JAG1, MYH6, NKX2-5, NKX2-6, NOTCH2, PITX2, TBX20, ZIC3
